Paper: PMC10244912
Gene lists read by software from the paper's tables and supplementary files (Rummagene). Names were converted to human gene symbols, whatever the organism studied; row order is not kept.

Column: v1.xml-TABLE_3-Main_G
Genes (39): ABAT ACY1 AVPR2 BANP BICDL1 BLID C17orf58 C1QTNF9B C3 CAPN15 CAV3 CCT6A CLUL1 CSAG1 DCLRE1B DIO3 GARIN5A GPT HAL HECTD3 HEPN1 HOMEZ ISCU LRRTM2 MC5R MRPS17 NTSR1 OR2F2 PRR21 PTCHD4 S100G SLC68A1 SLC6A18 SRRM5 SYS1 TSC22D2 UMPS WFIKKN2 WNT9B

Column: v1.xml-TABLE_5-Main_G
Genes (48): ANKRD28 APOL1 B4GALNT3 BANP BLCAP CACNA2D2 CALML6 CHAT CLDN20 CREM CTAGE4 CTAGE9 CYTL1 EYA3 FAM181B FCRLA FXYD1 GP2 H1-0 H2AC14 H2AX IFNA1 IGSF21 KLK14 L3HYPDH MAPKAP1 MTCL3 MTMR11 NDUFB2 NKAIN3 OR2A4 OR2J2 PAEP PCGF5 PKD1L3 RORB SPARCL1 SPG7 SULT1E1 TEX35 TMED8 TMEM169 TMEM217 TMEM35A TMTC1 TSC1 WASHC2A XRCC1
